Paper: PMC5525290
Gene lists read by software from the paper's tables and supplementary files (Rummagene). Names were converted to human gene symbols, whatever the organism studied; row order is not kept.

Column: 12881_2017_443_MOESM9_ESM.docx-0-Gene; 12881_2017_443_MOESM2_ESM.docx-0-Gene_or_nearby_region; 12881_2017_443_MOESM8_ESM.docx-0-Gene
Caption: 1336 subjects were divided into two groups according to presence or absence of MS; 48**9**  Risk of developing at least three components of the metabolic syndrome in the general unmatched Kazakh cohort. (DOCX 15 kb)
Genes (19): PPARGC1A, THADA, FTO, MADD, PPARG, SLC30A8, ADAM30, NOTCH2, TCF7L2, GCKR, HHEX, FABP2, BCL11A, ADRB3, LEPR, ADRB2, KCNJ11, JAZF1, CDKAL1
